Gene lists read by software from the paper's tables and supplementary files (Rummagene). Names were converted to human gene symbols, whatever the organism studied; row order is not kept.

Genes (10): DLAT DLD PDHA1 PDHB PDK1 PDK2 PDK3 PDK4 PDP1 PDP2
Column: 41467_2024_54407_MOESM7_ESM.xlsx-Supplementary_Figure_5-Unnamed_0

Paper: PMC11569218
